Gene lists read by software from the paper's tables and supplementary files (Rummagene). Names were converted to human gene symbols, whatever the organism studied; row order is not kept.

Genes (39): ABCB4, ADH1A, ADH1B, ADH1C, AIP, AKT1, AKT2, AKT3, ALDH2, ALK, AMER1, APC, AR, ARAF, ARID1A, ARID1B, ARID2, ARID5B, ASCL4, ASXL1, ATF1, ATIC, ATM, ATR, ATRX, AURKA, AURKB, AXIN2, AXL, B2M, BAD, BAK1, BAP1, BARD1, BAX, BCL2, BCR, BIRC3, BLM
Column: 1498053.f1.docx-3-ABCB1_MDR1
Caption: Table S1. Clinical characteristics of young(<45 years) and old(≥45 years) gastric cancer patients. Table S2. Distribution of significant somatic alternations in logistic regression analysis. Table S3. Logistic regression analysis results of significant somatic alternations. Table S4. Gene list of the Geneseeq Prime™ 425-gene panel. Table S5. Tumor purity of the study cohort  Click here for additional data file

Genes (40): BRAF, BRCA1, BRCA2, BRD4, BRIP1, BTG2, BTK, BUB1B, CASP8, CBL, CBLB, CCND1, CCNE1, CD74, CDA, CDC73, CDH1, CDK10, CDK12, CDK4, CDK6, CDK8, CDKN1A, CDKN1B, CDKN1C, CDKN2A, CDKN2B, CDKN2C, CEBPA, CEP57, CHD4, CHEK1, CHEK2, CREBBP, CRKL, CSF1R, CTCF, CTLA4, CTNNB1, CUL3
Column: 1498053.f1.docx-3-BMPR1A

Genes (36): CXCR4, CYLD, CYP19A1, CYP2A13, CYP2A6, CYP2A7, CYP2D6, CYP3A5, DAXX, DDR2, DENND1A, DHFR, DICER1, DLL3, DNMT3A, DPYD, DUSP2, EGFR, EML4, EP300, EPAS1, EPCAM, EPHA2, EPHA3, EPHA5, EPHB2, ERBB3, ERBB4, ERCC1, ERCC2, ERCC3, ERCC4, ERCC5, ESR1, ETV1, ETV4
Column: 1498053.f1.docx-3-CUX1

Genes (41): EWSR1, EXT1, EXT2, EZH2, FANCA, FANCC, FANCD2, FANCE, FANCF, FANCG, FANCI, FANCL, FANCM, FAT1, FBXW7, FGF19, FGFR1, FGFR2, FGFR3, FGFR4, FH, FLCN, FLT3, FLT4, FOXA1, FOXP1, FRG1, GATA1, GATA2, GATA3, GATA4, GATA6, GNA11, GNAQ, GNAS, GRIN2A, GRM3, GRM8, GSTM1, GSTM4, GSTM5
Column: 1498053.f1.docx-3-ETV6

Genes (39): GSTT1, HDAC2, HDAC9, HGF, HLA-A, HNF1A, HNF1B, HRAS, HSD3B1, IDH1, IDH2, IFNG, IFNGR1, IGF1R, IGF2, IKBKE, IKZF1, IL7R, INPP4B, IRF2, JAK1, JAK2, JAK3, JARID2, JUN, KDM5A, KDM6A, KEAP1, KIF1B, KIF5B, KIT, KITLG, KLLN, KMT2B, KMT2C, KRAS, LHCGR, LMO1, LRP1B
Column: 1498053.f1.docx-3-GSTP1

Genes (38): LZTR1, MAP2K4, MAP3K1, MAP3K4, MAP4K3, MAX, MCL1, MDM2, MDM4, MECOM, MED12, MEF2B, MEN1, MET, MGMT, MITF, MLH1, MLH3, MLLT1, MLLT3, MPL, MSH2, MSH6, MTHFR, MTOR, MUTYH, MYC, MYCL, MYCN, MYD88, MYH9, NAT1, NBN, NCOR1, NF1, NF2, NFE2L2, NFKBIA
Column: 1498053.f1.docx-3-LYN

Genes (39): NKX2-4, NOTCH1, NOTCH2, NOTCH3, NPM1, NQO1, NRAS, NRG1, NSD1, NTRK1, NTRK2, NTRK3, PAK3, PALB2, PALLD, PARP1, PARP2, PAX5, PBRM1, PDE11A, PDGFRA, PDGFRB, PDK1, PGR, PHOX2B, PIK3C3, PIK3CA, PIK3R1, PIK3R2, PKHD1, PLAG1, PLK1, PMS1, PMS2, POLD1, POLD3, POLE, POLH, POT1
Column: 1498053.f1.docx-3-NKX2-1

Genes (42): PPP2R1A, PRDM1, PRF1, PRKACA, PRKACG, PRKAR1A, PRKCI, PRKDC, PRSS1, PRSS3, PTCH1, PTEN, PTK2, PTPN11, PTPN13, PTPRD, QKI, RAC1, RAC3, RAD50, RAD51, RAD51B, RAD51C, RAD51D, RAD54L, RAF1, RARA, RARG, RASGEF1A, RB1, RECQL4, RELN, RET, RHOA, RICTOR, RNF43, ROS1, RPTOR, RRM1, RUNX1, RUNX1T1, SBDS
Column: 1498053.f1.docx-3-PPARD

Genes (40): SDHA, SDHB, SDHC, SDHD, SETBP1, SETD2, SF3B1, SGK1, SLC34A2, SLC3A2, SLC7A8, SMAD2, SMAD3, SMAD4, SMAD7, SMARCA4, SMARCB1, SMO, SOS1, SOX1, SOX14, SOX2, SOX21, SPOP, SPRY4, SRC, SRY, STAG2, STAT3, STK11, STMN1, STT3A, SUFU, TAP1, TAP2, TEK, TEKT4, TERT, TET2, TGFBR2
Column: 1498053.f1.docx-3-SDC4

Genes (36): TMEM127, TMPRSS2, TNFAIP3, TNFRSF11A, TNFRSF14, TNFRSF19, TNFSF11, TOP1, TOP2A, TP53, TP63, TPMT, TSC1, TSC2, TSHR, TTF1, TUBB3, TUBB4A, TUBB4B, TUBB6, TYMS, U2AF1, UGT1A1, VAMP2, VEGFA, VHL, WAS, WRN, WT1, XPA, XPC, XRCC1, YAP1, ZNF2, ZNF217, ZNF703
Column: 1498053.f1.docx-3-THADA

Paper: PMC9054482
